Paper: PMC11011022
Source: Rummagene, which extracts columns of genes from supplementary tables. Genes are given as human symbols even where the study used another organism, and not in the table's order.

Column: cancers-16-01415.nxml-Table_1-Gene_Target
Genes (11): B4GALT3, CD69, FGF5, GNMT, IL10, IL6, PAX2, PTEN, RBBP4, TIMP3, TXNIP
